Paper: PMC7823074 (part 3 of 7)
Gene lists read by software from the paper's tables and supplementary files (Rummagene). Names were converted to human gene symbols, whatever the organism studied; row order is not kept.

Column: ciaa751_suppl_supplementary_table_3.xlsx-Down-reg_in_DM-TB-Ensembl_ID
Caption: response to TB and that this effect is already present in individuals with IH. **Supplementary Table 3**  Click here for additional data file
Genes (1449): CACNA2D2, STXBP5, ZBTB49, TNRC6B, PCYOX1L, RALGAPA1, CROT, NCAPD2, TAOK3, PIGU, FUT2, BTRC, ZNF831, PATZ1, KRI1, KCTD7, NCOA1, FAM120C, HGSNAT, RASSF6, ANKRD27, RECK, CEP192, SRRM1, CD40LG, TMCC1, STARD9, WBP11, ITK, TAF3, BRD1, STRN, ZFP14, INTS9, ZNF407, ZNF217, CRY1, SLC35D1, DNAAF5, PORCN, RFTN1, CTCF, PABIR2, SMAD7, RNMT, LDLRAD4, CRACDL, AKAP5, NPIPB12, TGIF1, ZNF345, CD247, ZNF549, CKAP5, IL5RA, MAP7, ANKRD12, POLR1A, ATM, SASH1, AHRR, ITGA5, NOL6, THRAP3, MED14, IKZF2, NOTCH2, PDS5A, EP400, KAT14, PTPRB, TRRAP, EOMES, MSI2, ADGRG5, CBLB, CDK5R1, DIP2A, NR3C1, HNRNPA1L2, ST8SIA6, TMEM43, CDC25B, EEA1, NF1, SANBR, ASXL2, DKK3, LAS1L, TNKS, SEMA4F, RASD1, PER3, EMSY, ZNF827, TTC16, RBM15, DROSHA, PPIL2, PITPNB, TAF2, PHF3, TOB1, VAMP2, BCOR, CBX5, EHBP1, CYP2R1, EMC1, KLF8, AFG2A, TRIM62, MORC2, ZAP70, PUM1, SLF2, NCR3, CLCF1, DYRK2, HLCS, NOL9, MAML1, ZNF623, ZNF530, LRIG2, NRDE2, ELP1, HIVEP3, LY9, IL24, ENO2, CELF1, KIF21A, CD200R1, NCOR1, RABL2A, DUSP8, NCAPD3, LLGL2, GPR68, B3GAT1, PSD4, NUDT6, ZBTB46, MCM3, KLF7, RPS6KA3, POM121, CEP290, PTPN7, TIMM10B, BRWD1, ERBB2, POU2F1, NPIPB4, JMJD1C, SLC41A1, SEC61A2, PHEX, NOLC1, ATP8B2, CDKAL1, CASP2, PILRB, CHST10, NSD3, UVSSA, MED23, ZNF45, ZFYVE28, ACTR5, PHC3, MYO9A, HK2, SUSD2, SACS, SYT11, PLXNA2, SEPTIN11, GK5, P2RY2, SECISBP2L, ANAPC1, DDX42, YES1, BRD2, RPRD2, BAIAP3, TNRC6A, NLRC3, TTC19, FRMPD3, HELZ, KLRF1, CCR3, CALM1, SPTBN1, ABL1, HNRNPU, CXCL8, ZMYND11, TUBB4A, ST6GAL1, RBM25, PSTK, UBQLN4, ADGRE3, IPCEF1, ALG11, PDGFD, PPM1H, TSPYL1, EEPD1, SPAG9, ARVCF, PYHIN1, ODF2, SLC5A9, ARHGEF7, SLCO4C1, ARL4C, BIRC6, OSBPL3, DPEP2, CYFIP2, MACF1, PSME4, CAMK2G, PDCD7, FCHO2, DDR1, TGFBRAP1, NOP9, HNRNPH1, RALGDS, POLR3E, ERCC6, HP1BP3, CRIM1, NFX1, CARNS1, DNMT1, DTHD1, PRKCH, ZNF365, SEC24C, SMC5, PTCD3, MYO6, CEP83, ARK2C, EXOSC10, SPN, XYLT1, SOX13, ESR2, ZNF287, YTHDC1, XPC, GFI1, TCP11L1, NIPBL, FCHO1, NMUR1, CEP164, ZBTB21, ZHX2, AGK, RAB11FIP1, NLRP1, EFHB, PPP1R13B, PCNX4, USP54, SLAMF6, ATP7A, IFFO2, ZNF699, RAD54L2, ANKLE2, KLF12, ZSCAN29, TRAPPC10, NHERF1, ABLIM1, HMGCR, ZNF70, LNX2, NUBPL, TMEM120B, TUBGCP3, MTR, PRR4, EIF5A2, FAM169A, CHAD, OR52N4, CDH2, SEZ6L, RAP1GAP2, KLHL11, ATMIN, ABHD15, ZNF850, RNF43, PCYOX1, AHNAK, TOX, DENND2D, PPIP5K2, MS4A2, PLXNA3, NID1, PDE4D, LMOD1, NOTCH3, SLC39A6, TCTN1, MKRN2OS, TSHZ1, AMMECR1L, SNX29, MPHOSPH8, ENHO, ZNF619, BAZ1B, LRFN2, NHS, FAM193A, ARID1B, MAK, IFT172, HNRNPUL2, ANKMY1, PPP4R3A, WDCP, VWA8, FAM13B, KBTBD6, NAB2, PGM2L1, HMGXB4, RIC8B, AHCTF1, ADGRD1, SMPD3, ATF7IP, RASGRP1, ZBTB38, TTC22, PHF20, SLC24A1, PODXL, HECTD4, FLNB, G3BP1, LNPEP, NPC1, DNASE1L3, TPR, CDC23, KLHL25, ESYT1, GDF11, GPR82, ZNF573, ZNF577, ADRB2, ADAM28, PDZD8, ASB2, PIKFYVE, ZNF528, CASS4, NEK6, BCL9L, THRA, XYLB, SDAD1, DCAF7, DDX6, OXSR1, ANGPT1, CAPN12, ARHGAP10, SLC4A4, PRXL2B, CHD8, TTPAL, MYH9, TADA1, TMEM209, HYOU1, RANBP2, PLEKHG3, RSF1, POLA1, NCALD, THUMPD1, OLFM2, ATP6V0A2, EPN2, CLIC5, IL33R, IBA57, NUP160, DAB2IP, CAPRIN2, PTGDR2, ICE1, COCH, SPRTN, NUMA1, KIR3DL2, GAB1, EPHA2, MED1, RORA, PRRC2C, FANCM, CCDC88C, LTBP4, SYCP2L, GOLGA4, SUPT16H, SHISA4, RPGRIP1L, MLLT11, SYNE1, NBPF1, KDM5A, MEF2D, PTGDR, SPIB, GATA3, ASF1B, CA5B, ZBTB24, CHD2, BOD1L1, APBA1, ZSCAN25, LATS1, LSS, DYNC2I1, DGCR8, REPS1, PLEC, CDK19, EIF4ENIF1, SPDYE5, NUP188, HERC1, DCAF8, AMIGO1, NCBP3, DCAF16, GIGYF2, CREB1, SLC1A7, ZNF532, NPIPA5, AMOT, CHD9, KIF22, RBM12B, DPEP3, ITPR3, ZMIZ1, HAUS3, PRPF8, GOLGA3, SETD2, RBM12, NDRG1, EPB41L4A, HEG1, DPF3, ZNF329, GLCCI1, JADE1, EZR, SEMA7A, EPHA4, PDGFRB, IDS, USP36, USP7, TSEN54, MGAT4A, SMAD4, SRCAP, AP3M2, AGL, MPPE1, HRH4, ARFGEF2, NAA40, PPP2R2B, ZC3H4, KCTD10, GEMIN5, DIS3L2, PHLPP2, UBP1, TAF4, PSIP1, BFSP1, FYCO1, ZNF66, BRAF, DYRK1A, VPS13D, SPTAN1, RAP1GDS1, CD3G, ACP6, YPEL1, MPRIP, REV3L, TNRC6C, MTSS1, TSPEAR, NOM1, DOCK9, KAT6B, PTPN4, GATAD2B, ENTPD2, MAGEE1, INKA2, PZP, SCMH1, SDR39U1, DCAF1, ZFP90, DDX20, SH3YL1, CLSTN1, CREBBP, FOSB, BCL11B, SPP1, ASH1L, CNR2, CACNG6, ARHGAP35, TESPA1, FOXJ2, TDP1, FBXO32, NTN4, RCAN3, ZNF141, PRF1, ZFP64, MYO5A, DDX21, ANKRD36C, KDM4C, NCAM1, TAOK1, CAMK1D, C2CD3, GPATCH1, TLR3, APC, NCR1, CCDC180, CSNK2A1, USP11, SYNPO, BCL9, BPTF, TP63, EEIG1, TRIM68, CD2, HEATR5B, ZC3H8, JARID2, GABPB2, MAST4, NUP133, OLIG1, KCNA3, PCSK7, INPP4A, DCST1, PRKDC, SLC6A16, CEP85L, BDP1, MECP2, FASN, ZNF41, SCD5, AFDN, SAP130, ARID4A, STK39, RBM27, SETD1B, ZBED4, ANKRD52, WEE1, HEY1, MACO1, FBXO48, GON4L, NAT10, ZNF134, ADNP2, PRR12, ANKRD11, GTF3C4, DYNC2H1, TFDP2, MSH5, CIPC, RUNX3, DOCK10, INO80D, ZDHHC11B, PIK3R4, ZMYND8, PWWP2A, SMARCA2, EFNA5, PBX4, DNAI2, UBXN7, CXCR3, KMT2C, PAPOLG, ZNF236, WDR91, SFI1, ZNF609, CDK13, GPR157, DOP1B, ZNF275, ARHGEF28, TSPYL4, UBE4B, PEAK1, IRS2, USP28, NR4A2, CD244, BHLHE40, DHX9, FAM161B, MDC1, ZCCHC14, PTPRS, TRMT2B, ZNHIT6, RFC1, ZNF714, GPSM2, SLC29A1, PIK3R1, DENND4C, GALNT6, BRD10, CTC1, WDR35, ZXDB, PLCD1, SKI, KLF3, FBXL17, ZNF85, MTMR12, FGFBP3, TRAF1, SMARCC2, DLEC1, FOXK1, AFF3, OSGEPL1, PFAS, NUP98, NPIPB11, AUTS2, GPATCH8, DAG1, TEK, KIT, KLRC1, ZNF800, CASK, FAM168B, DUSP16, PID1, CUX2, CDC14A, UNC5CL, SETBP1, CYSLTR2, AKNA, NEO1, PPM1L, FRYL, NEMP1, DKC1, STK4, HPS4, TACC1, MIDEAS, DOP1A, KLRD1, PARP1, ZNF585B, TIFAB, SPTBN2, AFF2, PACSIN1, CDKL5, SLFN14, CBLL1, MGAT5, CCDC191, AACS, ARID2, UST, SF3B3, TENM4, CNOT1, WDR3, PARP16, QRICH1, MYBL1, ZFP82, IKZF3, LRPPRC, CCL28, GAB3, PAFAH2, SIRT1, LRIF1, DGKE, ZBTB9, RMND5A, MBP, SF3A1, PPP6R3, HRK, LRIG1, B3GNT7, MARCHF9, STK26, ZNF395, LEO1, MUC12, MED13L, PARN, AHCYL2, POFUT4, FGFR2, ESYT2, ZNF527, SFMBT2, ZZEF1, MYH11, PLCG1, MINAR1, ALMS1, BICRAL, RBM14, CDK6, ATXN2, PROCR, POLR2A, PIGL, SPEN, LRCH3, MYO5C, SNRPN, ITPR1, AKT3, RNF103, ZFHX3, RNF44, SPDYE3, SMARCC1, MADD, NEURL1, MID2, OSBPL1A, CCR9, DIXDC1, GNL3L, TRIP11, CYP2S1, S1PR5, NDRG2, SPTY2D1, CCNT1, SLC12A3, ATP2B4, BRI3BP, FCRL3, SACK1A, UBR4, ZNF331, ZBTB39, ZNF44, TRIO, ATP1A3, PMEL, TRIM35, RNF38, ADNP, ABCC5, ADAM22, PPP2R3B, ZNF518B, CHD3, DENND11, ILF3, ACOT11, KLF13, EPS15L1, HMCES, LSM14A, DIAPH1, BNC2, BDH1, UTP25, TANC2, FOXO3, AGO1, CCDC102A, TIGD3, IQGAP1, SPATA32, KLHL27, KIAA0586, ENOSF1, SMAD5, KAT6A, TMX4, SEMA4C, CSNK1E, CHAMP1, HDAC9, PTCH1, HTT, SKAP1, MAP4, MRPS25, KIF27, CCDC125, PHF24, CRACR2A, SEC63, RIMS3, RBM26, ZNF398, LOC124902694, BCLAF1, MTM1, RAI1, CTTNBP2, BCL2, GFRA2, SH2D2A, EIF3A, STIM2, OGA, VANGL1, RDH10, ALDH18A1, ZKSCAN8, EML4, PDS5B, RTL10, GPCPD1, NRCAM, ZNF585A, CRY2, NUCKS1, TSC1, FOXJ3, RUNX2, UGT2B11, ZNF778, MLLT10, ATG16L1, SFPQ, TNPO2, LPCAT4, AZIN2, ARID1A, TMCC3, SFMBT1, COQ8A, SH3BP5, P2RY8, IARS1, ZNF420, ZBTB5, MYCBP2, HIVEP1, BRPF1, PHACTR4, ZNF792, AHDC1, SF3A3, OSBP, EVA1C, SETD5, PGCKA1, IGFBP3, TARBP1, CPEB2, HEATR5A, RTTN, PATJ, EFCAB14, SEC24B, CCR4, ZNF621, RPS6KA2, LTK, UBFD1, ZC3H6, UTRN, NBPF3, TSC22D2, WDR59, PHF8, SON, JAKMIP2, BMS1, ETV3, RPS6KA5, PMP22, CHRNG, SRPK2, CAD, ARHGEF18, CABIN1, REV1, COL13A1, ABAT, CD84, LGR6, CILK1, CARD11, FMNL3, CDIP1, SGSM1, PRDM2, RGS9, CHD6, GPD1L, ZC3H12B, ZNF551, COLGALT2, CHERP, CORO6, SLFN13, AXL, CEP78, FBXW8, ZNF737, DEPDC5, STAT4, PAQR8, FAM43A, RPGR, FBXO21, MSN, ZBTB44, TCF20, SLC4A3, SYTL2, ZNF274, IRF2BP2, DENND4A, ZC3H14, ANKEF1, CHI3L1, TNIK, CMKLR1, INCENP, SLC7A11, GEMIN4, MAP3K4, ADCY9, TP53BP2, TMEM65, AGAP1, NOL4L, ARAP3, XPO5, DENND2B, TENT4A, SEC14L1, WNK1, RBBP9, PCNX2, RNGTT, FCMR, SSH2, PCBD2, ADHFE1, KANSL3, RNF125, PUM2, SEC16A, SMC1A, VPS13A, DLG5, RABGAP1, CAMK2N1, GFOD1, NPAT, SP4, BTBD7, ZNF426, RTL6, ADAMTS1, LONP2, JMY, ZDBF2, DNAJB5, SMAD3, TUT4, CACNB4, ZC3H18, PAXIP1, DNAL1, ATG2B, PDZD4, DDX10, RIF1, NUP153, HLF, ZNF260, RPGRIP1, SDC2, XPNPEP3, ZNF469, NFRKB, LPCAT1, TP53INP2, NUP205, MUC20, PLCH2, ZBTB25, SIN3B, RFX7, ESRP2, FBXL20, NR1D1, ZNF652, FOXN3, CHD7, RASA3, POGZ, DYNC1H1, CHST11, MEGF6, DDX24, ZNF736, ITGAL, SIGLEC8, RC3H1, OLIG2, MTOR, ABCC1, ACKR3, GSE1, SEC31A, KLHL24, SPIN4, EIF1AD, FZD3, C6orf136, FOXO1, MAGED1, STK10, CDHR1, REST, DSTYK, RUBCNL, CENATAC, TRERF1, KIR3DL1, NUAK1, F2R, SLC25A43, IL16, DAPK1, PPRC1, PITPNC1, HSPA9, TIGIT, SPNS3, SBK1, MIB1, NUP155, PIK3R3, CCN3, KIF3A, AAK1, UBAP2, FTO, PPP3CA, KDM5B, UBAP2L, CCND2, ARSG, AJM1, CANX, TTC9, IFT54, ZNF507, ZEB1, MADCAM1, MAST3, TPRG1, KMT2A, MIEF1, SLC25A29, PCNT, CEP126, RRAS2, KHDC4, RELL1, FNBP4, PPP1R16B, FILIP1L, ZNF227, PUS7, GARRE1, SGK1, AKT1, TSPAN2, ADGRB2, ZNF83, NMT2, SFSWAP, ITPKB, UGGT1, NCOA6, MDM2, TYW1, SYNE2, NFATC2, USP4, ATXN7L1, ETS1, SCAF8, USP34, SUV39H1, SIK2, PYROXD2, RPA1, VEZF1, AGFG2, ZNF318, CSPP1, PI4KA, POLE, TBX21, RABGAP1L, PYGO2, LDOC1, DLG3, ZFP36L2, ZBTB4, KIF21B, CD83, DDHD2, SPOCK2, NFATC3, NFATC1, AQR, ARPP19, ZSCAN12, GNLY, CHIC1, DRAXIN, FOXP1, FLNA, TRAF5, ABCA3, CEP120, AKAP12, MAP9, KIAA1671, EPB41, MYADM, SETD1A, GRAMD1C, CLYBL, FAM53B, PLD4, UBTF, TAF1, RADX, SUPV3L1, NUP210, NECTIN1, ATP2B1, CLEC4C, MAPK8, TCP11L2, GNPTAB, MEX3C, DDX46, SLTM, P2RY10, SLC12A2, SPAG16, LUZP1, TSPOAP1, TET1, CD5, OTX1, NUP93, UBQLN1, CPSF6, KMT2E, A2M, FGFBP2, CNNM4, PRRC1, UTP20, LRBA, CYTH3, KDM3A, FITM2, ZNF263, AKAP1, TAMM41, ZNF320, SART3, LGALS4, DMKN, XPO4, MDN1, SCAI, TOP2B, SERTAD2, CCDC141, FYN, WDR7, SESN1, ZNF142, MRTFB, ZNF446, YLPM1, WDR43, RAPGEF2, GIPR, RNF144A, TNFRSF21, CHD4, ADGRG1, ZFR, DDB1, RBM28, PLVAP, PAK2, UBE2V1, MARCKSL1, PRSS23, PDE8B, KPNA1, TGFBR3, MAP4K1, DGKD, ARHGEF10, ITGB8, EVL, WRN, WDR82, ALOX15, GCN1, EIF2B5, PIANP, PRDM4, CEP350, SSBP2, KRT5, PARP15, AMPD2, SNRNP200, PCSK1N, RALGAPB, AKAP11, BRPF3, THOC2, CDH1, ARHGAP32, ZC3H13, TCERG1, EEF2K, GPR174, ZNF430, MAF, GABARAPL1, ZNF431, NHSL2, ZNF875, MAPKAPK5, FNBP1, LRRFIP1, ASXL1, IGF1R, CCSER2, SIN3A, LIN54, MGA, TPPP, PTGER4, CEP250, BCKDHB, OGFRL1, ACVR2B, CCNG2, ZNF354C, SGPL1, ATXN1L, CBX7, FSCN1, BAHD1, EP300, ENPP4, HIPK1, SLC38A1, SLC16A1, USF3, CD93, TBC1D10A, ANKRD17, HEATR1, CNIH3, TRIM32, PCM1, GPRASP1, ACADSB, NUCLEOLIN, KAT7, CD6, PDCD11, PRKCQ, SIDT1, TUBGCP4, NR2C2, RAPGEF1, S1PR1, ITPRIPL1, FASLG, KSR1, ACACB, CBFA2T2, JAK1, ERN1, ABCB1, RRN3, GCNT4, RPRD1B, CEP85, AOC2, WDR11, ELMO1, GTF3C1, ZNF529, MORC4, BBS9, SFXN2, SNRK, TULP3, GALNT12, IKZF1, MARF1, KMT2D, NCOA2, CEP72, ZBED3, TEF, CNNM3, EPC1, ATRN, ARHGEF9, EIF5B, RGPD8, GFPT2, SYTL3, CD3E, KDM3B, ANKRD36, TCOF1, LRATD2, KLHL20, JADE2, KLHL3, INPP5B, SWAP70, RRP1B, USP24, ATOSA, SCAF4, RABL2B, DNMBP, DZIP3, TOB2, NAF1, DCAF17, PCDH12, FCRL6, PBXIP1, LIG3, MSL2, SLC25A42, USP51, POLR1B, CPSF7, HUWE1, NSD1, IL2RB, BTBD9, PPP3CC, NR1D2, LAX1, FRY, RNF216, POFUT3, SEPTIN9, CD96, COQ10A, MAP3K1, NDE1, RCOR3, ACTN4, SH3BP4, URB2, CLEC2D, CNOT6L, ZNF550, SH2D1B

Column: ciaa751_suppl_supplementary_table_3.xlsx-Down-reg_in_DM-TB-Gene_Symbol
Caption: response to TB and that this effect is already present in individuals with IH. **Supplementary Table 3**  Click here for additional data file
Genes (1457): AFDN, SMARCC2, CYFIP2, WNK1, RALGAPA1, PCNT, HLF, DUSP8, NBPF3, SASH1, IDS, ATP8B2, HUWE1, ZBED3, SEC61A2, CMKLR1, PCYOX1, DCAF17, CD2, ACADSB, TAMM41, PBXIP1, ELP1, BCL2, TNRC6B, PLVAP, SPTBN1, TMEM43, TNRC6C, NUP133, B3GAT1, TFDP2, HNRNPU, NUP188, CBX7, BCKDHB, ANKRD36, TOP2B, ZNF875, KIF3A, DGKD, PDE8B, PCBD2, MTMR12, NFATC1, EVL, ZNF585A, TRAPPC10, CYP2S1, RBM27, RABL2A, APBA1, NLRC3, SLC16A1, ZBTB4, NUP153, RNF216, BFSP1, UTP25, UVSSA, KLHL25, ADGRG1, ZNF577, IKZF1, NAT10, IKZF3, SSBP2, TANC2, EIF4ENIF1, ZNF699, RASA3, MADD, CCSER2, CEP85L, PYGO2, NPIPB3, WBP11, AHCYL2, PTCD3, TESPA1, GEMIN5, TMCC1, PCDH12, SYCP2L, CELF1, DDX20, ZFP90, PAQR8, SYTL2, PCSK7, BAIAP3, CSNK2A1, RBBP9, CREBBP, GRAMD1C, SART3, KMT2E, HEY1, KPNA1, CCDC125, SPIN4, LPCAT4, KIF27, DCAF1, A2M, FYN, NHSL2, BCL9, CHST11, WDR82, CEP83, SGK1, ZNF609, SAP130, DROSHA, BAHD1, SCAF8, RBM12, MED1, ACACB, IL2RB, NLRP1, FCHO1, ATP2B4, NCALD, SLCO4C1, CDH1, NTN4, NF1, SUPV3L1, ZFHX3, AGAP1, PABIR2, ZNF507, SIDT1, KDM5A, GTF3C1, ZBTB5, TOX, ZNF45, PTGDR2, SHISA4, THRAP3, ZBTB21, ESYT2, CHST10, XPO5, ZNF331, EMC1, IQGAP1, ARVCF, COL13A1, CD84, HNRNPH1, PHLPP2, DAB2IP, EEIG1, USP34, IARS1, RASGRP1, ELMO1, SLC4A4, KCNA3, GPR174, SMARCC1, SON, ZNF528, SLTM, IFT172, ZC3H12B, SEZ6L, OSBPL3, PARP16, BMS1, ESR2, SESN1, ZNF354C, PAPOLG, DCAF16, MLLT10, CANX, ZBTB49, PRSS23, SLAMF6, BRD1, NMUR1, KMT2C, GALNT12, GK5, HEATR1, ITPKB, RPRD1B, TPRG1, RUBCNL, SH3BP5, ESRP2, CACNA2D2, PEAK1, ARID2, RORA, AGK, ZNF217, TTC19, DENND4C, ADAM28, DPEP2, INCENP, ZNF236, PYROXD2, KLF7, PSME4, HEATR9, CEP250, DIS3L2, ZBTB9, MAP3K1, TSHZ1, CEP72, NCOA6, FLNA, JADE2, RNF38, CCR4, SCMH1, RUNX3, PGCKA1, SEC63, IGF1R, GSE1, DLG3, PIANP, PMEL, KLHL24, COQ8A, SOCS7, DRAXIN, GTF3C4, ZNF831, LIX1L, ZSCAN29, LRCH3, CD83, SMC5, KLF13, CEP78, ZBTB24, VPS13A, AKNA, ARAP3, AOC2, ASB2, HIVEP1, MARF1, PARN, SIRT1, SYNE1, ZNF737, ZNF345, CHIC1, MAML1, TCOF1, PLEKHG3, NOL6, ABL1, GARRE1, CLCF1, CLIC5, GATA3, PWWP2A, SDAD1, DIP2A, UBFD1, ZNF585B, S1PR5, RAPGEF2, ADCY9, ITPRIPL1, FAM168B, AP3M2, PPP3CC, OLIG1, PCM1, NUP210, AKAP12, MARCHF9, ZNF530, DDB1, HEG1, REV1, ZNF518B, ZNF736, SYNPO, NCOA1, OXSR1, TSEN54, MSH5, POGZ, FNBP1, ILF3, LEO1, CACNB4, ZNF426, PTPN7, TMEM65, UBAP2, CNIH3, BCL9L, GABPB2, ADAMTS1, CKAP5, LDLRAD4, PORCN, CDC25B, LNPEP, JAKMIP2, RBM28, KCTD10, LIG3, NHERF1, MAF, SUPT16H, SLC25A43, P2RY8, LONP2, ZNF792, EVA1C, DENND2B, CBLL1, RBM8A, SH3BP4, KLHL27, ACOT11, RNF103, RTTN, NR1D2, CCR3, CEP85, MGAT5, ITGB8, ABCA3, YTHDC1, ERBB2, DPEP3, PUM1, THOC2, MSN, ABLIM1, PDCD7, KIF21A, FAM169A, LY9, ALG11, KCTD7, RAP1GAP2, CEP350, KLRC1, NOM1, DGCR8, TAF4, RRP1B, TSC1, SYTL3, RFTN1, ZNF431, TIGIT, RIC8B, OSBP, PPIL2, FBXW8, FAM13B, PRF1, NHS, RNF144A, ZFP14, FASN, AFF3, CORO6, TCF20, MUC12, RADX, POLR3E, EZR, TRRAP, MPRIP, KLHL11, PROCR, NUCKS1, TMX4, SNRNP200, ASF1B, CCDC141, TAOK1, SLC25A29, DCAF8, CDHR1, MAPKAPK5, KRI1, SCAF4, ZNF714, RPA1, DDX42, WDR59, ARK2C, CDC14A, ARHGEF28, CARD11, PRPF8, TP63, STK4, ZKSCAN8, INPP5B, NFX1, TEF, KIT, IL33R, FILIP1L, BHLHE40, NRCAM, CHD7, WDR35, HPS4, TNKS, ZNF532, ITGAL, FLNB, XPO4, TLR3, EFHB, AMMECR1L, ADGRB2, PUM2, BDP1, TYW1, SLC35D1, STK39, MEF2D, ENO2, DUSP16, OTX1, USP11, SMC1A, SRPK2, MSL2, GIPR, GDF11, IKZF2, FANCM, KIR3DL2, NEO1, FNBP4, LNX2, PMP22, ZMYND11, NR1D1, ANKEF1, CENATAC, RBM15, AMPD2, ZMYND8, FOXJ2, ENHO, MLLT11, ESYT1, MAP9, DOCK9, ZNF827, HRK, BRPF1, NUBPL, ZNF329, ZC3H14, CEP164, CRY2, DDX6, GOLGA3, EPB41, ENPP4, NECTIN1, LMOD1, ANKRD52, SLC41A1, STARD9, SLC12A3, FCHO2, PSD4, PLCH2, MYADM, HMCES, CCDC191, ZNF134, MEX3C, MYO6, CBFA2T2, LIN54, ARFGEF2, CYSLTR2, RSF1, MDC1, DIXDC1, CAPRIN2, RNF125, BIRC6, MPPE1, ZEB1, CHRNG, PLCD1, SFI1, NUP205, PIGL, TTPAL, P2RY10, ZNF260, GABARAPL1, EPS15L1, RASSF6, ENTPD2, UBAP2L, SSH2, HEATR5A, SIN3B, TUBGCP3, RNF43, ZNF420, ZNF527, LSM14A, CLYBL, TAF2, CTTNBP2, MDM2, TENT4A, SFMBT2, CDH2, NEK6, LRIF1, NAA40, USP7, AQR, WEE1, SANBR, EPN2, IFT54, CD6, NEMP1, LUZP1, SPTY2D1, COLGALT2, PRDM4, GFPT2, IPCEF1, CEP290, CRIM1, RAPGEF1, SETBP1, GNL3L, SBK1, PER3, POM121C, NUP98, INKA2, RFC1, STXBP5, TARBP1, C2CD3, SPAG16, ST6GAL1, ANAPC1, PIK3R3, REV3L, PAFAH2, ZNF70, CRACR2A, XPNPEP3, CXCR3, FCGBP, BCLAF1, BCOR, P2RY2, FUT2, RIMS3, TRIM68, PTCH1, KLHL3, CD93, TADA1, CSPP1, HRH4, RANBP2, CHD8, RNMT, NFATC3, CCND2, MYO9A, OTUD7B, AKAP1, VWA8, SNRPN, ZNF621, EOMES, POFUT4, TP53BP2, KLRF1, ZNF395, ZAP70, UTRN, MORC4, DEPDC5, CLEC4C, ZNF318, URB2, NCOA2, DENND11, CROT, PLD4, SLFN14, ZNF142, ZNF850, STK26, CD3E, UTP20, OSGEPL1, MUC20, PATJ, STK10, NR4A2, PRR12, SEC16A, PARP15, PRKCH, CNNM4, PIK3R1, ZFP82, UGGT1, MID2, ADGRE3, ZBTB25, TIFAB, CHD4, MAK, TGIF1, DNMT1, WDR43, ANGPT1, ACTR5, NPIPB4, TRIM62, RFX7, ANKRD36C, ADGRG5, PPIP5K2, TTC16, SEPTIN11, INO80D, TACC1, STRN, PDZD4, OSBPL1A, THRA, SUSD2, DDX21, TCERG1, CAMK2N1, TSPYL4, TNIK, BRAF, NMT2, PODXL, SDR39U1, DDX10, JAK1, TSPOAP1, ABCC5, AFG2A, CHERP, ENOSF1, DAPK1, VAMP2, ASH1L, SLC5A9, FTO, KSR1, RUNX2, MS4A2, ST8SIA6, KDM4C, CHD3, SNRK, IL24, CDKAL1, PILRB, GPR82, PSTK, ITGA5, DDHD2, ZNF44, ATXN1L, NOTCH2, ARHGAP10, BRD10, PRXL2B, HGSNAT, RBM25, FYCO1, KIAA1671, PPP2R2B, ZNF85, PGM2L1, RCAN3, MAP4, BAZ1B, RAB11FIP1, ERCC6, FAM120C, SETD2, ZNF66, FAM161B, FBXO48, SH3YL1, EEF2K, CDIP1, POLR1A, ATP2B1, PRRC1, HNRNPA1L2, SYNRG, LLGL2, ZSCAN25, AKT3, GPR157, SNX29, TBX21, YES1, SLC29A1, PARP1, DOCK10, ITPR1, UBTF, ZMIZ1, DDX24, KDM5B, CEP120, DIAPH1, STAT4, RGPD8, PITPNB, KLF3, NCAPD3, GOLGA4, TRMT2B, GPD1L, LATS1, IL16, ANKMY1, CREB1, ZNF83, KLF12, AHDC1, ZNF263, MKRN2OS, TOB1, AMIGO1, ATMIN, ADRB2, BRPF3, INPP4A, ZBTB44, AGO2, ABCB1, JADE1, KAT6B, CD247, PRRC2C, REPS1, VPS13D, ADAM22, PACSIN1, CASS4, CCNT1, NSD3, PDS5B, PSIP1, PAK2, GNLY, SEC24C, KIAA0586, CALM1, SPAG9, LRIG1, SMPD3, MGA, PBX4, XYLB, DGKK, TP53INP2, JARID2, AHNAK, SCD5, TUT4, RAD54L2, ATXN7L1, BBS9, CD96, KAT7, CHD6, SLFN13, CHAD, KLHL20, PCNX4, CNOT1, ZC3H6, PYHIN1, UBQLN1, GPRASP1, TGFBRAP1, GPSM2, ARHGEF10, ATM, MYO5C, MTR, EFNA5, S1PR1, PI4KA, MAST3, UNC5CL, CD5, EPC1, CPSF7, NUAK1, ZNF549, TCP11L2, PDGFD, SPN, MAGEE1, CAD, XYLT1, ARHGEF7, GFOD1, SMARCA2, SECISBP2L, ZCCHC14, EPHA2, ZNF287, TNFRSF21, CDKL5, TAF3, PIGU, ZNF141, CDK19, NUP93, NFRKB, PCYOX1L, KDM3A, ZBTB39, PHF8, ITK, NDE1, FAM53B, RPRD2, FBXO32, PRKCQ, ATP1A3, CHD9, CABIN1, CRY1, DTHD1, DMKN, SPNS3, RASD1, GPCPD1, DENND2D, GFRA2, USP54, ZZEF1, SLC39A6, RABL2B, TENM4, CSNK1E, ZNF320, ANKRD17, CILK1, GPR68, EFCAB14, SYNE2, SKAP1, LRPPRC, EPHA4, RPS6KA3, BDH1, TNRC6A, NR3C1, TNPO2, SIGLEC8, DNAL1, ITPR3, OGA, PIKFYVE, OGFRL1, FITM2, FSCN1, ZNF652, GPATCH8, AJM1, F2R, MBP, SPATA32, MED23, EIF2B5, ATP6V0A2, NCBP3, SMAD3, MYO5A, ADHFE1, INTS9, AKAP11, TRIM32, EIF5B, STIM2, ARHGAP35, NAF1, CD40LG, MRPS25, CAMK1D, CIPC, ZDBF2, KIF21B, NPAT, TRIP11, LRRFIP1, RPGRIP1, UBE4B, KLF8, FRMPD3, IRF2BP2, ZNF550, CHAMP1, USP28, PPP6R3, PHACTR4, MRTFB, ZNF365, TSPEAR, DHX9, CA5B, USF3, TSPYL1, ARID4A, AGFG2, TSC22D2, HERC1, HSPA9, ABHD15, SLC6A16, HAUS3, SLF2, USP36, MTOR, RTL6, VANGL1, PIK3R4, PRKDC, ARL4C, FMNL3, XPC, FOSB, AUTS2, ZBTB46, PFAS, ZC3H18, RPS6KA2, SERTAD2, NOP9, SCAI, ARSG, ASXL2, SFXN2, CEP126, SF3B3, USP51, NRDE2, PPP1R13B, MPHOSPH8, PHF20, SPRTN, CLSTN1, TCTN1, CACNG6, FZD3, CEP192, PPP1R16B, MIDEAS, ZNF529, EEPD1, SEPTIN9, LRIG2, LSS, EEA1, HMGXB4, RTL10, SETD1B, CHD2, ZC3H4, DYRK2, NUCLEOLIN, EP400, DPF3, ZC3H13, ODF2, MED13L, CD244, HTT, SACK1A, MYCBP2, NPIPB11, BICRAL, PATZ1, GAB3, FOXP1, SETD5, SF3A1, MACO1, COCH, EHBP1, BTRC, GEMIN4, NIPBL, HIVEP3, NOLC1, SEC31A, RABGAP1L, BRWD1, TRIO, ARHGEF9, USP24, ZBED4, CCDC88C, FCRL3, POLA1, PITPNC1, MARCKSL1, IRS2, ARHGAP32, PRDM2, TPR, NUDT6, ANKRD12, RC3H1, PTPN4, KHDC4, UGT2B11, YLPM1, PDGFRB, LGALS4, PTGER4, NCR1, TSPAN2, LRBA, MTSS1, PPP2R3B, IBA57, FOXN3, DDR1, AHCTF1, RMND5A, DLEC1, POLE, NUMA1, CCDC102A, GAB1, ALDH18A1, EIF1AD, TMEM209, RECK, SEMA4C, MIB1, BCL11B, TET1, SLC7A11, ACVR2B, POLR2A, CD200R1, SLC1A7, TRAF5, MADCAM1, NCR3, POLR1B, TRIM35, SPTAN1, IL5RA, MACF1, RRN3, RBM14, DSTYK, OR52N4, CNNM3, FCMR, SUV39H1, CCNG2, RELL1, ZNF573, ZNF41, SPOCK2, GPATCH1, TUBGCP4, TULP3, PTGDR, LAX1, TUBB4A, KBTBD6, TTC22, LDOC1, ATOSA, USP4, FAM43A, TOB2, JMJD1C, FASLG, ZFYVE28, GNPTAB, BOD1L1, PTPRS, HLCS, G3BP1, RIF1, RBM12B, BPTF, CDK13, ALOX15, CHI3L1, LPCAT1, NCAPD2, NUP160, MED14, NDRG2, GCNT4, ZFR, MICAL2, HDAC9, ADNP, ADGRD1, LTK, LGR6, FRY, ARPP19, ZNF430, GIGYF2, NCOR1, HNRNPUL2, SGSM1, WDCP, PPP4R3A, SEC14L1, SRCAP, SACS, SFSWAP, RGS9, DNAJB5, ICE1, POM121, WDR91, TAF1, RALGAPB, ERN1, CAMK2G, UBP1, TTC9, CRACDL, PDZD8, BRI3BP, CNR2, SPDYE3, VEZF1, TEK, DCST1, ARID1B, ZNF274, WDR7, THUMPD1, WDR3, MAGED1, CDC23, ZSCAN12, FAM193A, PPM1H, NPC1, PAXIP1, EP300, SLC24A1, GFI1, DNASE1L3, CDK6, ADNP2, MAP4K1, RNGTT, TMEM120B, SIK2, HECTD4, SKI, SWAP70, DYNC2H1, TIMM10B, ZBTB38, ZNF398, CYP2R1, NAB2, AKAP5, MTM1, SEMA4F, PPM1L, AMOT, DYNC1H1, MSI2, PDE4D, NID1, DOP1A, TRERF1, SEMA7A, PRRC2B, NOL9, RALGDS, ZNF407, PID1, MCM3, MYH9, ZNF275, RCOR3, AAK1, REST, AFF2, JMY, NEURL1, MAST4, PTPRB, POU2F1, ZNF551, TCP11L1, ATF7IP, IFFO2, BTBD9, KIF22, RAI1, AXL, ACP6, CTC1, FCRL6, SPTBN2, ZC3H8, ZNF469, RBM26, NPIPA5, SMAD5, RDH10, SMAD4, ZNF778, ZNF623, OLIG2, EXOSC10, DCAF7, DYRK1A, CNOT6L, PIP4K2B, NOTCH3, FBXL20, KAT6A, CPSF6, TAOK3, ARHGEF18, RPGRIP1L, SFPQ, PHF3, PCSK1N, DAG1, UBE2V1, SLC38A1, DZIP3, ZDHHC11B, EIF5A2, SLC12A2, NR2C2, EML4, SFMBT1, IGFBP3, ZFP36L2, TBC1D10A, QRICH1, UBR4, ZNF800, ZNF619, BNC2, CLEC2D, RNF44, UBXN7, PUS7, EPPK1, CTCF, CPEB2, HMGCR, RPGR, TGFBR3, ABCC1, ZNHIT6, MAPK8, KLRD1, MIEF1, MINAR1, PHC3, ETV3, POFUT3, UBQLN4, AHRR, AACS, TMCC3, CUX2, UST, PLXNA2, CCR9, AGO1, FRYL, ANKLE2, SPIB, ZFP64, KRT5, CARNS1, NDRG1, RPS6KA5, SOX13, CASP2, TPPP, TRAF1, PHEX, YPEL1, ABAT, HK2, NFATC2, DOP1B, NUP155, HYOU1, BTBD7, ACTN4, ZNF446, SRRM1, LRATD2, TIGD3, CDK5R1, AGL, AKT1, KDM3B, C6orf136, DENND4A, FBXL17, SMAD7, CBX5, CASK, HIPK1, SH2D2A, NOL4L, ZXDB, SGPL1, CCDC180, MAP7, PLEC, DNMBP, KMT2D, FOXO3, MDN1, PDCD11, MAP3K4, B3GNT7, PZP, ANKRD11, DKK3, ATXN2, PPRC1, COQ10A, DDX46, PDS5A, FOXJ3, BRD2, MEGF6, GLCCI1, LRFN2, FGFR2, GATAD2B, HP1BP3, SLC25A42, ANKRD27, SIN3A, ETS1, PLXNA3, ZNF227, GON4L, MGAT4A, SPP1, SYT11, ACKR3, WRN, CCL28, RABGAP1, LAS1L, ARID1A, PCNX2, MYH11, SP4, CAPN12, TDP1, ATRN, EMSY, SETD1A, EPB41L4A, CYTH3, FGFBP2, KANSL3, DNAAF5, NBPF1, EIF3A, LTBP4, ASXL1, CXCL8, NSD1, HEATR5B, FBXO21, ATG2B, DNAI2, PPP3CA, OLFM2, RRAS2, GCN1, RAP1GDS1, DLG5, FOXO1, SPEN, NCAM1, MECP2, FGFBP3, SF3A3, ALMS1, MORC2, DKC1, GALNT6, SDC2, ATP7A, APC, PRR4, ZHX2, CD3G, SEC24B, CBLB, HELZ, KIR3DL1, DYNC2I1, PLCG1, DGKE, MYBL1, SLC4A3, WDR11, FOXK1, KMT2A, SH2D1B, ATG16L1
